Paper: PMC4644801
Gene lists read by software from the paper's tables and supplementary files (Rummagene). Names were converted to human gene symbols, whatever the organism studied; row order is not kept.

Column: fncel-09-00440.nxml--T-cell
Caption: Table **1**  Principal co-stimulatory molecules from the B7/CD28 and TNFR familyCD28CTLA-4ICOSPD-1TLT-2UnknownCD40-LOX40CD27
Genes (6): CD27, CD28, CD40LG, ICOS, TNFRSF4, TREML2
